Source: Rummagene, which extracts columns of genes from supplementary tables. Genes are given as human symbols even where the study used another organism, and not in the table's order.

Genes (85): CLEC4G, SYN3, GABRA3, TIMM8A, CACNG1, SPTBN4, CLTCL1, NXPH3, NCAM2, MFSD12, QPCTL, SIM2, SLC35E4, TRMT6, LMTK3, LIN7B, FXYD7, SAMD10, PSMD12, ZNF317, NUDT10, FTCD, ELK1, CHODL, BCAS4, ZNF875, GPC3, CTXN1, SYNDIG1, CHAF1B, CBX6, RTN2, DLGAP4, ALG12, SLC25A23, DLG3, YPEL1, ARMCX1, RAD51D, TBC1D22A, AURKA, RPGRIP1L, SMIM17, HNRNPL, ASMTL, COX11, MAPRE2, ARHGDIA, ZNF554, DYRK1A, EEF1A2, PGK1, PPM1F, BMERB1, TP53RK, TOM1, GPATCH1, EPB41L1, UBE2G1, STMN3, SEMA6B, ATF5, IRGQ, DUSP14, MLX, AP2B1, TOM1L1, ATP2A3, RALBP1, REPS2, EEF2, CDK16, ARMCX3, PTPRM, ATRX, MISP, OCRL, SIN3B, SHANK1, TADA2A, KCNS1, ZCCHC12, CACNG5, ZNF324B, COG1
Column: elife-70779-fig8-data2.xlsx-Raw_enrichment_results-Unnamed_2029
Caption: of the adjusted p-value of each term. See also Figure 8—source data 1 and **Figure 8—source data 2**  Enrichment results of the genes in the consensus module (colored ‘turquoise’)

Genes (86): PGK1, ZNF569, APP, ZNF473, SEPTIN5, ZBTB7A, RASL10B, LTBP4, ZNF556, ZNF630, PIP5K1C, ABCC1, KLK7, NUDT11, SYS1, COX11, DNAJC5, CRB3, MOV10L1, ELAVL1, PLPPR3, CSTF1, IGSF5, RASD2, INO80C, HLF, NCAM2, TCEA2, TBC1D3L, TOM1, SULT2B1, MAFG, CBX7, ZMYM3, RAB37, BMP2, PSMD12, SPNS2, OCEL1, SIM2, HLCS, ZNF280B, KPNA2, PRR36, C19orf73, APMAP, WDR88, SPOP, USP11, OSBP2, ZNF324, TAFA5, ASMT, OPA3, MAPK1, NLE1, RAB12, FBXO27, DLGAP4, DUSP14, XPNPEP2, ZNF835, TIPE1, STMN3, ARMCX3, GABRQ, OR7D2, ARMCX2, NHS, NDRG3, VAPA, PGRMC1, GLA, FTO, PIGT, DMWD, ADNP, RETREG3, UBE2G1, ZNF222, SULF2, HPRT1, DMKN, SPATC1L, CACNG4, RPS6KA6
Column: elife-70779-fig8-data2.xlsx-Raw_enrichment_results-Unnamed_2030
Caption: of the adjusted p-value of each term. See also Figure 8—source data 1 and **Figure 8—source data 2**  Enrichment results of the genes in the consensus module (colored ‘turquoise’)

Genes (85): PEG3, UTP14A, KCNC3, BABAM1, PPFIA3, ZNF280B, SLC39A6, RASD2, RALBP1, SYNGR1, CACNG1, RSPH14, PGBDF, GNB1L, SPNS2, NAPG, NUMBL, HEMK2, RAE1, ADAMTS10, INPP5J, HDX, TUBB4A, WFDC2, TMX4, PIGT, LRP3, KLK10, APP, GPR179, PNMA3, DYRK1A, TBC1D3L, TINCR, NDRG3, FADS6, MATK, PCNT, DSN1, ZNF57, ANKRD24, ALG12, ARSL, ZNF540, QPCTL, ZNF41, NOMO3, MMD, ARMCX1, TGFBR3L, MYADML2, AZU1, FAM117A, OPRL1, HLCS, TUBG1, RTL5, ZCCHC3, MYBBP1A, APOOL, MOCS3, LRFN1, FTSJ1, SCML2, PCP4, PYGB, FOXRED2, UPK1A, ARSG, STEEP1, HLF, ARMCX2, ZNF559-ZNF177, KPNA2, RASL10B, SPHK2, PANX2, DNAJC5, CES5A, ZNF512B, ZNF223, MYPOP, PABIR2, KCNB1, MAGED4B
Column: elife-70779-fig8-data2.xlsx-Raw_enrichment_results-Unnamed_2031
Caption: of the adjusted p-value of each term. See also Figure 8—source data 1 and **Figure 8—source data 2**  Enrichment results of the genes in the consensus module (colored ‘turquoise’)

Genes (82): SLC17A7, PROSER3, CTSA, SYN1, ARMCX3, MGAT3, SSTR2, SELENOV, MMD, RBFOX2, KCNG1, GARIN5A, PGBDF, RWDD2B, GNAL, ZNF711, ABHD8, NRSN2, PTGIS, MYBBP1A, NOG, DENND6B, PLCB1, LOC102724594, IL17RA, PRDM15, NOVA2, MOCOS, R3HDM4, GNAO1, RTL10, DYRK1A, ZNF749, BLCAP, PORCN, ARSF, KCTD2, IGLON5, ZNF512B, VAPA, FAM156A, PSMD12, EGLN2, CACNG2, DRG1, DMWD, SAFB, MOV10L1, ARSG, ZNF426, ADAMTS5, TUBG2, PMEPA1, NKRF, ZNF304, RTL8B, KAT7, ZNF235, ALOX15, CDKL5, ZNF317, NOTUM, SHD, GNAZ, SAMD10, CITED1, ACOT8, APOOL, TPX2, CCL3, SLC25A14, TNFSF9, ZFR2, GPR179, TMSB15A, DBP, GPI, ZNF77, SOCS7, SNAPC2, PNMA6A, DSN1
Column: elife-70779-fig8-data2.xlsx-Raw_enrichment_results-Unnamed_2032
Caption: of the adjusted p-value of each term. See also Figure 8—source data 1 and **Figure 8—source data 2**  Enrichment results of the genes in the consensus module (colored ‘turquoise’)

Genes (84): DGKE, TM9SF4, ALOX15, EBP, B4GALT5, DYRK1B, SIPA1L3, CHMP1B, HSD11B1L, CTXN1, CACNA1I, B9D2, CCL3, GGNBP2, RBM11, NOG, CA11, SEPTIN6, DDA1, SCAF1, SOCS7, KISS1R, PDCD2L, CCT8, MYPOP, PNMA6F, ITGA3, TMEM121B, CCR10, NPIPA7, RAC3, ARMC7, SSTR2, HEMK2, PPP5C, EPOP, NAPG, ZNF549, ATP9A, COG1, ARHGAP36, VSIG10L, ARVCF, TRIB3, FOXRED2, FHOD3, NNAT, RTL8C, KCNJ6, TFF3, KIRREL2, RAB22A, ZNF335, PDHA1, ZNF562, TSPYL2, ZNF233, MPND, ARMCX5, CHM, CTSA, BCR, ATCAY, ZNF749, EIF4ENIF1, TLE6, SAMD10, TCEA2, PLCB4, AMFR, SBF1, ZNF711, PANX2, PABPC1L2B, STS, GPRASP1, ASPDH, PVALB, ELK1, SRC, GLTPD2, ZNF559-ZNF177, KPNA2, MCOLN1
Column: elife-70779-fig8-data2.xlsx-Raw_enrichment_results-Unnamed_2033
Caption: of the adjusted p-value of each term. See also Figure 8—source data 1 and **Figure 8—source data 2**  Enrichment results of the genes in the consensus module (colored ‘turquoise’)

Genes (84): CATSPERG, HAS1, TBC1D25, PNMA8C, B3GALT5, STK26, NMRK2, GTPBP3, RHOXF1, PSMC4, RAB37, DENND6B, PRMT1, ZFP92, CSNK2A1, GPRASP2, GRIK1, CNTNAP1, ATP1A3, ZNF630, OPRL1, PDK2, SH3KBP1, PABPC1L2A, GGNBP2, JPT1, DUS1L, MPPE1, ELAVL1, CAMSAP3, ZNF562, ZNF181, VSTM2L, DHRS11, TCEA2, ARSG, ZNF285, TANGO2, SLC12A5, NUDT21, LRFN3, SHROOM2, MINK1, MAPK8IP2, NAP1L3, PIN1, GNAL, TLE5, GPRASP1, NRIP1, EPOP, PIP4K2B, RWDD2B, AKAP1, NOVA2, ZNF335, TUBA8, ADSL, UBXN6, LAMP5, KIF3B, LONP1, ZFP64, NPIPA9, IQSEC2, CELF4, VAPB, LRRC4B, SPATA2, SMIM10L2A, POLR2E, DGKE, ZNF530, BEX5, NNAT, SLC37A1, FUT1, ZNF772, CACNG2, COG1, CHM, TMPRSS6, SLC2A11, PISD
Column: elife-70779-fig8-data2.xlsx-Raw_enrichment_results-Unnamed_2034
Caption: of the adjusted p-value of each term. See also Figure 8—source data 1 and **Figure 8—source data 2**  Enrichment results of the genes in the consensus module (colored ‘turquoise’)

Genes (85): WDR4, AKAP1, PNMA8A, SLC9A6, DEPDC5, PKNOX1, DNMT3B, GGN, SBF1, MCHR1, FASN, SEMA6B, MLLT1, CDH22, PAK5, CCT8, SHANK3, FADS6, BEX1, ZNF229, RIT2, ADAMTS10, AFG3L2, OPRL1, CCDC188, BCAS4, C17orf107, PVALB, MRM1, BECN1, UNC13A, CABIN1, TMEM255A, FXYD7, PCSK1N, TTI1, ZNF615, VSTM2L, UPB1, DHRS11, CHMP1B, ZNF546, MAP7D2, CBARP, ZNF549, GGA3, GNA11, GPRASP2, RAB37, GNAS, EPX, TP53RK, PPP5C, LASP1, FAM133A, LOC102724200, SSTR3, TMEM191B, SSTR2, TULP2, CYP24A1, SRXN1, ATP2B3, USP25, FTSJ1, EEF2, GRIK5, PIN1, CPT1C, GPC3, CLEC4G, NAP1L2, OGFOD1, WNK3, HCCS, ZNF134, PRDM15, SHFL, PIP4K2B, SAMD14, GPRASP1, SYT3, TIAM1, NAP1L3, SYNE4
Column: elife-70779-fig8-data2.xlsx-Raw_enrichment_results-Unnamed_2035
Caption: of the adjusted p-value of each term. See also Figure 8—source data 1 and **Figure 8—source data 2**  Enrichment results of the genes in the consensus module (colored ‘turquoise’)

Genes (85): ACACA, AP2A1, SCRT2, PNMA8A, DGCR6, NUP93, SNAP25, MAP1S, LOC102724594, CBLN4, ZNF416, CELF5, COG1, SHANK3, PTGES3L, LHB, TTI1, GPRASP2, CHODL, ADNP, CEP76, SHANK1, PORCN, GRB2, SETBP1, TSPOAP1, GRIK1, MRM1, ANGPTL6, CSNK1D, FRMPD4, ZNF317, PPP2R1A, SGSM1, LASP1NB, PNCK, PDXP, YWHAH, RTN4R, SLC32A1, PKNOX1, TIPE1, LASP1, FGF13, CAMTA2, PNMA8B, ZNF671, NECAB3, HUNK, PPP1R9B, KCTD2, GDE1, DHDH, PRR36, SLC16A2, ST13, GPRASP3, SPRED3, ZBTB7A, TP53RK, EIF1AX, ZNF780B, KCTD17, EFNA2, SLC35A2, FADS6, TFF3, U2AF1, ZNF574, PCDH19, DMKN, C1GALT1C1, ASMTL, MPPE1, SHFL, SULF2, ADORA2A, EDN3, PSPN, EPX, ZNF180, ALKBH6, HPRT1, DIAPH2, FGD1
Column: elife-70779-fig8-data2.xlsx-Raw_enrichment_results-Unnamed_2036
Caption: of the adjusted p-value of each term. See also Figure 8—source data 1 and **Figure 8—source data 2**  Enrichment results of the genes in the consensus module (colored ‘turquoise’)

Genes (85): ANGPTL6, RBM11, TIAM1, PABIR2, CNKSR2, C19orf73, MIS18A, GRK3, ZFP3, SSTR3, U2AF1, ZSCAN1, KLK5, PDZD4, BTBD3, RAB9B, GCAT, ZNF780A, CLIP3, DGCR2, NCAM2, EBP, SLC37A1, CSTF2, FZR1, ZNF610, TINCR, ARK2N, INSL3, RYR1, MAP1LC3A, PRPS2, STS, XYLT2, MTMR4, PLCXD1, THUMPD1, MOCS3, DNAJB7, FAM110A, SGSM1, ATF5, AFG3L2, PLXDC1, BEX1, ACACA, FOXK2, ZNF74, UPK1A, RAB37, SLC25A41, RUNDC1, ZNF559-ZNF177, CREB3L3, ICAM5, SLITRK4, RRP1B, KCNB1, ARL2BP, LSM14B, LHB, TGFBR3L, ARMC7, PWWP3A, SLC32A1, ACTR5, TADA2A, MAGED2, TSPOAP1, KCTD2, PIM2, EVPL, NRIP1, DEDD2, SEH1L, RLIM, GPRASP3, RFPL2, PTGIS, PNMA8B, FAM209B, ZIK1, PVR, GRIA3, CALM3
Column: elife-70779-fig8-data2.xlsx-Raw_enrichment_results-Unnamed_2037
Caption: of the adjusted p-value of each term. See also Figure 8—source data 1 and **Figure 8—source data 2**  Enrichment results of the genes in the consensus module (colored ‘turquoise’)

Genes (85): TCEAL1, XIAP, KCNN1, PROSER3, RAB40B, URB1, DUSP14, ZSCAN18, RSPO4, JPT1, TRO, BEX1, ZNF473, SCARF2, WDR4, ASMTL, RNF43, ELFN2, RRP1B, RTL8B, APP, CLTCL1, CALM3, ZNF528, L3MBTL2, GGT7, PPM1E, AFF2, ZCCHC18, RNMT, REXO5, SHROOM2, CX3CL1, ZNF382, KLHL34, HUNK, KLK7, NUP88, TRMT2B, ICAM5, ANKRD54, SYN3, ZNF530, EPN3, USP25, ANKRD24, TBC1D25, FDX2, SLC25A23, PTGIS, FADS6, CEP76, DNASE1L1, KCNG1, OTUD5, NEXMIF, C19orf73, GRK3, HNRNPL, SEZ6L, SNAPC2, DACT3, SAFB, SS18L1, ARK2C, B4GALT5, TRAPPC2, CACNB1, VAT1, PPFIA3, PPP1R16B, MAP3K10, TMEM35A, APC2, ISM1, TOMM40, PDXK, MFSD12, TADA2A, RAE1, GALR2, PIN1, ZNF526, NRIP1, ARMC7
Column: elife-70779-fig8-data2.xlsx-Raw_enrichment_results-Unnamed_2038
Caption: of the adjusted p-value of each term. See also Figure 8—source data 1 and **Figure 8—source data 2**  Enrichment results of the genes in the consensus module (colored ‘turquoise’)

Genes (84): MSL3, PIP5K1C, JPT1, KLHL22, NBR1, KCNC3, RNF157, IDS, GSK3A, KCND1, SACK1D, CRB3, ASMT, SPATA2, STRN4, DACT3, SYAP1, MAGEH1, KLK10, CLPTM1, SEH1L, TMEM74B, ATP6AP1, EIF3L, CHODL, ZNF567, GATD3, MAST3, CIAPIN1, RTL8C, SMPX, B4GALT5, CTXN1, GSS, ZDHHC15, STAC2, SEZ6L, ZGLP1, PDXK, SYNJ1, MTMR4, DUSP14, SEPTIN5, ZNF519, RINL, CACNA1G, SLC35A2, TBCD, PKNOX1, TASP1, TIMM8A, ADAMTS5, LDAF1, TOM1, KCTD2, ZNF134, ASPHD2, TRIM37, PDE4A, RANGAP1, PPFIA3, ZNF329, TBC1D3L, PLK5, ST8SIA5, ZNF845, RPAIN, ATP9A, PDXP, PWWP3B, TTC9B, USP25, HSD11B1L, SHD, SHFL, RAB22A, DRP2, GGA3, SLC17A7, NPHS1, MIS18A, DCAF12L2, HRH3, RAB40A
Column: elife-70779-fig8-data2.xlsx-Raw_enrichment_results-Unnamed_2039
Caption: of the adjusted p-value of each term. See also Figure 8—source data 1 and **Figure 8—source data 2**  Enrichment results of the genes in the consensus module (colored ‘turquoise’)

Genes (85): IGLON5, SLC9A6, PPP1R37, PPM1E, QTGAL, SLC16A8, ZFP64, TOP1, RBBP7, RADX, FDX2, PIK3R2, ZC3H7B, SMARCA1, ZNF829, CRYM, HDHD2, CA10, FKRP, GRIPAP1, ARMC7, STS, NCAM2, ZNF544, RRP1B, MYADM, FBXL20, CHODL, SLC17A7, URB1, TJP3, RASD2, PI4KA, CABLES2, BCAS4, GDI1, IFNAR1, HPS4, CDKN2D, STRN4, TCEAL1, GNAS, REXO1, GATD3, TIMM8A, PRPSAP1, LONP1, AIRE, FBXO27, ESCO1, ZNF551, TUBB4A, ELAVL1, GARIN5A, GRB2, GRIK1, KIRREL2, GCAT, GNB1L, GGA3, FSD1, GPR179, POLR2C, CCNP, NDUFAF5, ANGPTL6, MMP24, ARL4D, SCAF1, MBTPS2, PAFAH1B3, SMG8, FRMPD4, SPATA2, RAB9B, RNMT, SNPH, USP51, PIM2, ARMCX1, MAGEE2, TMEM185A, ASPHD2, PITPNM3, TBC1D3L
Column: elife-70779-fig8-data2.xlsx-Raw_enrichment_results-Unnamed_2040
Caption: of the adjusted p-value of each term. See also Figure 8—source data 1 and **Figure 8—source data 2**  Enrichment results of the genes in the consensus module (colored ‘turquoise’)

Genes (85): RNF128, TNFSF9, TRIM37, DOK4, UBE2O, APP, FKRP, NEUROD2, PRPS2, ZNF570, MPND, ERVK3-1, SYNJ1, SCAF1, ADAMTS5, PDE4A, AIRE, UBL4A, PDXK, PDZD9, SOCS7, GDPD1, RTL10, MACROD2, GRB2, CARM1, NKPD1, GPR179, CLUL1, OCRL, SYNE4, CTIF, DNAJC28, LDOC1, PRMT1, GLA, VSIG10L, SHROOM2, PLD3, PTPRT, BCAS4, SLC35D4, EDN3, RBFOX2, OTUD5, UQCC1, KIAA0753, TFE3, ARMCX2, UBQLN2, ZCCHC18, GID8, FKBP1A, TOM1L1, ZNF154, JPT1, MATK, GALR3, RAB9B, MN1, CFAP410, EVPL, KLF16, HPS4, CYP24A1, MLLT1, ASPDH, LRFN1, PRKCG, NHS, HSFX1, ESCO1, DUSP3, TEF, TIAM1, ARHGAP35, PTCHD1, KCNJ4, PRR19, ATRX, SERPIND1, RAB3A, ICAM5, ADAMTS10, ADNP
Column: elife-70779-fig8-data2.xlsx-Raw_enrichment_results-Unnamed_2041
Caption: of the adjusted p-value of each term. See also Figure 8—source data 1 and **Figure 8—source data 2**  Enrichment results of the genes in the consensus module (colored ‘turquoise’)

Genes (85): FRMPD3, ZGLP1, ZNF317, MSL3, TRPM2, CD99L2, DYM, KATNB1, LSM14B, BLOC1S3, IFNAR1, MAGEC3, CYGB, UTP14A, EPOP, SNAP29, LRRC4B, RAI2, EIF3L, GGA3, TIAM1, FLRT3, UBXN6, LOC122526780, SLC35D4, KCNQ2, ZNF540, ADNP, CFAP410, PDE4C, ARHGAP35, PITPNB, CCDC120, ZNF671, ARVCF, ACOT9, DKC1, PRMT1, HAS1, DESI1, AP2A1, BEX5, FOXRED2, AP1S2, ARMCX1, TFE3, CDKN2D, SPAG4, RMC1, YPEL2, TMEM145, SIRPA, SPIN2B, COX11, JOSD1, DOK5, SRSF6, MPP3, ALKBH6, ATCAY, ZCCHC18, HUNK, CSNK1G2, HIPK4, SMG8, MCOLN1, MOCS3, PRPS1, NPAS1, PGK1, SOCS7, CACNG7, MN1, GART, ZNF584, EEF2K, ADCYAP1, GATD3, PSPN, ADAMTS5, GALR2, YIPF2, PGAP3, EVPL, SELENOV
Column: elife-70779-fig8-data2.xlsx-Raw_enrichment_results-Unnamed_2042
Caption: of the adjusted p-value of each term. See also Figure 8—source data 1 and **Figure 8—source data 2**  Enrichment results of the genes in the consensus module (colored ‘turquoise’)

Genes (82): SYAP1, EIF2S3, RPS6KA6, GRB2, POLR3E, ASGR1, MPP2, DHX40, ATF5, SLC25A14, LIPG, SYT3, PSMD3, P2RX6, TSC22D3, PITPNB, ZNF132, RNF157, BTBD2, CACNG8, MEGF8, DNAL4, MPP1, RBM12, GALR2, MARK4, LPIN2, BBC3, WDR45, FRMPD4, SLC16A8, CACNG2, PPP2R1A, ANKRD29, ARMCX3, SS18L1, CARM1, NPAS1, GABRA3, MIS18A, SPTBN4, SLC5A3, CCDC120, RMC1, USB1, TMSB15A, L3MBTL1, CBLN4, JMJD6, CLIP3, MOCS3, AP2A1, HLF, ZNF587B, XBP1, SUMO3, PDYN, EEF1A2, SLC25A41, EID2B, MED31, EPOP, HEMK2, SEMA6B, FAAH2, ZNF559-ZNF177, CFAP410, NMRK2, PCSK2, FDX2, HUNK, SSBP4, TANGO2, ATP9A, AFF2, GDPD1, MEI1, CAMSAP3, PIP4K2B, RADX, SCML2, TIMM29
Column: elife-70779-fig8-data2.xlsx-Raw_enrichment_results-Unnamed_2043
Caption: of the adjusted p-value of each term. See also Figure 8—source data 1 and **Figure 8—source data 2**  Enrichment results of the genes in the consensus module (colored ‘turquoise’)

Genes (85): ERCC2, LSM12, RNF157, ARHGAP36, ZXDB, BFSP1, RBBP7, ARMCX2, CDKL5, MAGIX, DYRK1B, CNFN, MIS18A, ZNF473, TOX2, ZNF529, EVPL, PRPSAP1, ZNF610, TTC39C, RWDD2B, C17orf100, CDR2, MBOAT7, SIM2, PVALB, CCDC188, BAIAP2L2, YPEL2, SREBF2, BBC3, AURKA, NPTXR, MMP15, SIPA1L3, KREMEN1, DLG4, PIP4K2B, ATF5, KCNG1, IDS, WDR45, EEF2, MMD, ADARB1, ZNF711, SLC25A23, YIPF2, STK35, ELL, GABRQ, AP3D1, ZFP64, PDE4A, MEIS3, MYO5B, PHF20, CHAF1B, ZSCAN1, MSL1, ZNF324B, SLC7A4, ZNF426, LASP1, XBP1, SMARCA4, BRCC3, RNF128, TIPE1, HRH3, ACSL4, LTBP4, MFSD11, CLTC, PDK3, AKAIN1, ANKRD29, STMN3, SLX9, CLEC4G, ARMCX5, SHANK1, TRPM2, URB1, PRPS2
Column: elife-70779-fig8-data2.xlsx-Raw_enrichment_results-Unnamed_2044
Caption: of the adjusted p-value of each term. See also Figure 8—source data 1 and **Figure 8—source data 2**  Enrichment results of the genes in the consensus module (colored ‘turquoise’)

Genes (86): TTC39C, PHLDB3, DHX40, POLR1G, ADARB1, HS6ST2, NUMBL, TBC1D8B, JSRP1, GPRASP1, DPF1, YBX2, MAGIX, DNAJC5, GLRA2, PSMC4, CDKN2D, ZNF528, SIM2, UBE2O, G6PC3, TRPC5, TINCR, SLC8A2, LASP1, GDAP1L1, FITM2, KCNC3, HLCS, TAB3, ZNF382, PCBP3, RAB39B, RAB3D, REPS2, KCNJ4, SYP, ATP9A, MGAT5B, TMSB15A, LILRB5, CCT8, EPB41L1, ARHGEF9, ZNF473, PRR36, TSHZ2, AP1B1, KAT14, NOG, GALR2, MBD1, TMEM185A, CSTF1, PDHA1, KCTD17, MEIS3, RAPGEFL1, CHM, TIMM29, NSDHL, ZNF562, ASGR1, PRPSAP1, CBX6, ZNF324, HS3ST2, PTRH2, RTN4R, CRB3, EPB41L3, CFAP20, TMEM191C, RASL10A, CABLES2, TNFRSF13C, ZSCAN18, KLK7, REX1BD, ZBTB7A, PAK3, CABYR, SYNJ1, SUMO3, LASP1NB, TMC2
Column: elife-70779-fig8-data2.xlsx-Raw_enrichment_results-Unnamed_2045
Caption: of the adjusted p-value of each term. See also Figure 8—source data 1 and **Figure 8—source data 2**  Enrichment results of the genes in the consensus module (colored ‘turquoise’)

Genes (84): GPRASP2, KCNC3, PLXDC1, PPP1R3F, USP31, ZFY, CYP24A1, ZNF575, SAMD10, NEFH, PNMA3, LENG9, NEURL4, EGLN2, COL6A1, PLPPR2, SKA1, TMPRSS6, TMEM200C, KLK10, DLGAP4, DIAPH2, ZNF521, GPC3, GARIN5A, RNF157, OPA3, GRIK1, IFNAR1, HTR2C, HLCS, DLG4, WIPF2, KPTN, FAM209B, ZNF546, TUBB4A, CACNA1F, MAMLD1, SLX9, SPINT2, TRPC5, SMIM45, SMARCA4, POLR3F, TMEM59L, DGKE, ZNF28, CBX7, ZNF567, CLTC, PIN1, TK1, TTPAL, TGFBR3L, SAFB, AP1B1, DYRK1A, SLC8A2, AP1S2, CABYR, ZBTB45, HDAC5, UBE2O, CREB3L3, TMPRSS9, LANCL3, CSNK2A2, NHS, ZNF74, UBE2L3, GID8, PRPS1, PCBP3, CARM1, CA4, FITM2, JOSD1, NOP56, AMER1, ZNF544, ZFP64, CYGB, SH3KBP1
Column: elife-70779-fig8-data2.xlsx-Raw_enrichment_results-Unnamed_2046
Caption: of the adjusted p-value of each term. See also Figure 8—source data 1 and **Figure 8—source data 2**  Enrichment results of the genes in the consensus module (colored ‘turquoise’)

Genes (82): OPRL1, SYNGR1, TNK1, RAI2, ZNF468, XRCC1, SCARF2, SERINC3, EARS2, SPC24, CLCN5, HROB, HTR2C, QPCTL, NEFH, ERVK3-1, PTPRA, YBX2, TTPAL, AKAP1, IGLON5, JMJD6, SSTR3, YIPF2, PPP1R3F, FSD1, ZNF521, CHRNA4, YPEL1, SHFL, CYP24A1, NLRP2, B3GALT5, MAP7D2, SEPTIN3, KLHL26, ASPDH, ZNF780B, CYGB, ELAVL3, RAE1, GINS3, DOK5, NF2, DIRAS1, TIAM1, SYAP1, ZCCHC3, ARHGAP28, PTRH2, SNAPC2, IL13RA2, RBBP9, XK, DNAJC28, GARIN5A, DYRK1A, PGS1, TAF4B, TNFSF9, DCC, SPATC1L, KPTN, PCDH19, B9D2, CATSPERG, ZC3H12B, CACNB1, ZNF829, HSD11B1L, ADARB1, APPBP2, PRPSAP1, COL6A1, GPRASP3, CDC6, PNMA6A, TSC22D3, DSN1, HPRT1, NPTXR, NAPA
Column: elife-70779-fig8-data2.xlsx-Raw_enrichment_results-Unnamed_2047
Caption: of the adjusted p-value of each term. See also Figure 8—source data 1 and **Figure 8—source data 2**  Enrichment results of the genes in the consensus module (colored ‘turquoise’)

Genes (83): MCOLN1, TIMP2, SCML2, CTXN1, UBFD1, ANGPTL6, KCTD1, MBD2, IL13RA2, CBX6, MXRA7, UBE2O, KCNQ2, TAF4B, PCNT, ELFN2, KLHL13, USP27X, BEX1, CA4, PABIR2, MFSD11, ACSL4, GGN, LOC102724594, ZSCAN22, GART, SLC24A3, MAPK1, MGAT3, LONP1, EPX, THOC5, BCAS3, CABP7, NUDT10, CRTC1, PCBP3, AR, PMEPA1, GNRH2, VSIG10L, KLHL22, MPND, EIF1AX, NLGN2, ZNF875, DDX3Y, ASB16, DMWD, TCEAL1, NEURL4, RBBP7, HUNK, TCF20, KRT23, STAC2, KRT222, TSPAN7, GP6, ZNF541, TRMT2B, NAPA, RAB3D, ATP1A3, TIMM29, SRC, FTCD, NDRG4, DOK5, NRSN2, PCP4, PNMA6F, IRGQ, PKIG, AURKA, ZNF780A, B3GALT5, THOP1, LRRC4B, PTPRM, ZNF653, ZNF845
Column: elife-70779-fig8-data2.xlsx-Raw_enrichment_results-Unnamed_2048
Caption: of the adjusted p-value of each term. See also Figure 8—source data 1 and **Figure 8—source data 2**  Enrichment results of the genes in the consensus module (colored ‘turquoise’)

Genes (81): FBXL20, RAB22A, MLLT1, ELAVL1, ZFP92, KCNN4, PRDM15, RAB40A, MYPOP, KRT23, MYADM, RDH13, MGAT5B, RBM11, KCTD1, JMJD6, HOMER3, ZNF554, NIPSNAP1, BLCAP, RTL8C, TRIB3, RPS6KA3, CYGB, CBX7, SYT3, CANT1, EEF1A2, PJA1, RAB12, ZNF584, DCX, SMARCA4, PLPPR2, SLC9A7, KLHL13, CLCN5, REPS2, KCNK15, CSTF1, APPBP2, GCAT, ZNF574, DCTN5, ICAM5, CBLN4, UTY, RRP7A, WDR44, CFAP61, MIS18A, ZSWIM9, RAB27B, NUDT11, KRT17, IGSF5, ECSIT, CDH2, UBXN6, ZNF541, MIEF1, CAMSAP3, PCNT, CCDC157, TMUB2, METTL2A, GOT2, AVP, TMEM35A, CDKL5, PI4KA, SLC5A3, ZNF280B, IL17RA, TNK1, PLD3, SPRED3, SLC35G6, HAS1, ZNF569, TSPOAP1
Column: elife-70779-fig8-data2.xlsx-Raw_enrichment_results-Unnamed_2049
Caption: of the adjusted p-value of each term. See also Figure 8—source data 1 and **Figure 8—source data 2**  Enrichment results of the genes in the consensus module (colored ‘turquoise’)

Genes (87): MTCL1, PGAP3, ZNF615, KDM5D, NHS, YWHAB, NRIP1, TK1, SPC24, ZNF556, SERPIND1, ARMCX1, NEUROD2, PACSIN2, SEPTIN6, DEDD2, CDH2, CNKSR2, B4GALT6, LZTS3, CHP2, DOP1B, PRKCG, NKRF, PEX26, RIMS4, GALR3, SMIM10L2B, GSPT2, IGFL4, ZNF441, ELAVL3, ATXN7L3, RAB9B, SYNGR1, ST8SIA3, TCEAL1, EPS8L1, NAPB, STMN3, ZNF222, ZNF570, TRPC5, CLEC4G, RBFOX3, FAM209B, VSTM2L, NALF2, PSPN, NUDT10, RNF215, MXRA7, PDHA1, HAP1, RNF43, NLGN2, TMEM121B, CHAF1B, ZNF132, TMEM143, METTL2A, HIPK4, CSNK2A1, CDK16, TLK2, PRDM15, SEMA6B, IL17RA, KRT17, SYNJ1, VAPB, TFF3, POLR2A, MFSD11, AURKA, CDH8, SHANK1, ADAMTS10, SUGP2, NF2, ZGLP1, ATP2B3, ADSL, RSPH14, KLK5, RYR1, ZSWIM9
Column: elife-70779-fig8-data2.xlsx-Raw_enrichment_results-Unnamed_2050
Caption: of the adjusted p-value of each term. See also Figure 8—source data 1 and **Figure 8—source data 2**  Enrichment results of the genes in the consensus module (colored ‘turquoise’)

Genes (85): PRR36, SLC25A17, ANKRD54, ZNF540, SEC14L4, GAREM1, PGAP3, ARMCX2, FDX2, YWHAB, CACNG8, CSTF1, PRKCB, CHAF1B, ZNF223, PNCK, SENP3, RAB9B, CHODL, MAGED1, IFNAR1, ZNF324B, SEPTIN6, ZNF526, CAPN12, SMIM10L2A, KLHL10, DNAAF9, IL13RA2, TMEM191B, DLG3, TANC2, SLC37A1, ZCCHC18, B4GALT6, TMEM143, KLHL34, SYNDIG1, KCNS1, NEDD4L, UPF3B, GNAS, SLC25A23, SLC35G6, PPP2R1A, ZNF41, ZNF57, SIM2, ZNF653, TLK2, TMEM121B, PSMD3, SNAP29, GNAZ, SPTBN4, RALBP1, RUNDC3A, ZNF559-ZNF177, MGAT5B, MGAT3, TIPE1, MTMR4, KLK5, JMJD6, SH3KBP1, HAP1, TTI1, CBX8, NUDT11, TTLL1, BEAN1, ARMC6, CABP7, DNAJC5, RAI2, SYNGR4, RAB3D, KLK7, PEX26, SRXN1, PGS1, PPP5C, RAE1, PPP1R12C, ZNF69
Column: elife-70779-fig8-data2.xlsx-Raw_enrichment_results-Unnamed_2051
Caption: of the adjusted p-value of each term. See also Figure 8—source data 1 and **Figure 8—source data 2**  Enrichment results of the genes in the consensus module (colored ‘turquoise’)

Genes (84): ZNF878, CMTM1, KLK10, ZNF324, FAM209B, MAP7D2, ACLY, DNAJC28, BEX5, PNMA8C, ASXL3, CYB561, SYS1, TANC2, DGCR6, GSPT2, TLE6, KLHL10, PLPPR2, GAREM1, MIEF1, SIM2, SCRT2, SCML2, P2RX6, TIMP2, CBX4, ACTR5, CACNG3, LTBP4, FAM171A2, VAPA, ZNF562, KLK7, SLC35E4, GRP, TUBA8, MFSD11, MSL1, APMAP, TGFBR3L, MBTPS2, HNRNPL, ZMYM3, GRIN2D, PTPRS, CRB3, ATRN, DNAJB7, UPF3B, RNF215, KLHL13, TK1, POLR2A, PMEPA1, GSK3A, ZCCHC18, ZNF512B, MAGED4B, PDZD4, TOMM34, HLCS, SLC25A42, ZNF610, WDR4, PDE4A, PSMD3, PPM1E, TTLL12, NCAM2, BCR, RHOXF1, SYT5, SLC16A8, SLC9A6, EDN3, PEX26, ZNF285, SYNGR4, ECSIT, FXR2, RNF128, SYN1, MBOAT7
Column: elife-70779-fig8-data2.xlsx-Raw_enrichment_results-Unnamed_2052
Caption: of the adjusted p-value of each term. See also Figure 8—source data 1 and **Figure 8—source data 2**  Enrichment results of the genes in the consensus module (colored ‘turquoise’)

Genes (85): SNAPC2, MSL1, RAPGEFL1, SLC2A11, NOL4, DYRK1A, TLE5, MAGED4B, ELK1, PKNOX1, ZNF441, ELAVL3, L1CAM, CMTM4, GART, ADAMTS5, PIGT, ZBTB45, FAM156A, TMEM191C, EIF1AX, MPPED1, ASXL3, RELCH, SLC25A17, BAIAP2L2, TUBA8, NUMBL, SIPA1L3, TUBB4A, SEC14L4, SAMD10, CDKL5, LSM14B, IGLON5, ZNF385C, FGF13, TMEM255A, RNF113A, BRSK1, ZNF229, ZNF563, TMEM191B, SYS1, DNASE1L1, L3MBTL2, PWWP3B, PPP1R16B, CIC, PTCHD1, FAM110A, OSBP2, NAPG, CDKN2D, RAB22A, ZKSCAN2, TBC1D16, PYGB, TSC22D3, CYB561, PIN1, SAFB, PGS1, FBXO27, TRIM37, ADISSP, CANT1, MGAT5B, ACLY, PMEPA1, TMSB15A, ACE, KLK10, LILRB5, BORCS8, ZNF528, KCNJ14, HLCS, PNMA8A, MEIOC, SENP3, WDR44, NONO, DGCR2, SHBG
Column: elife-70779-fig8-data2.xlsx-Raw_enrichment_results-Unnamed_2053
Caption: of the adjusted p-value of each term. See also Figure 8—source data 1 and **Figure 8—source data 2**  Enrichment results of the genes in the consensus module (colored ‘turquoise’)

Genes (86): TK1, SHFL, PNMA8B, SLC35E4, DNASE1L1, RADX, SH3KBP1, GNA11, RANGAP1, UBE2L3, MAPRE2, L3MBTL2, ACE, FAM156A, EGLN2, DHPS, RAPGEFL1, WFDC2, GINS1, FXR2, TCEA2, GPRASP1, RAB22A, TMEM191B, U2AF1, LONP1, EFNB3, LENG9, TSPYL2, TNFSF9, CNKSR2, LDOC1, ZNF653, DPF1, SULT4A1, KCNH4, GNAL, CTXN1, VSIG10L, DRG1, HS3ST4, CARM1, WIPF2, ZCCHC12, TMEM184B, SLC5A3, ZNF28, IL11, ADAM11, CA7, RHOXF1, HEMK2, LRFN1, CLTCL1, SS18L1, RRP1B, ZNF69, KCNH6, DGCR6, CYTH2, ZNF180, RSPO4, ZNF630, NHSL2, ATP6AP1, ACOT9, XIAP, ACSL4, B3GALT5, NCAN, SGSH, IGLON5, DYRK1A, PIGT, SACK1D, TNFRSF11A, TIMP2, RBFOX3, ZCCHC3, NOL4, UPB1, VAPB, PAFAH1B3, ZNF385C, CDC25B, SMG8
Column: elife-70779-fig8-data2.xlsx-Raw_enrichment_results-Unnamed_2054
Caption: of the adjusted p-value of each term. See also Figure 8—source data 1 and **Figure 8—source data 2**  Enrichment results of the genes in the consensus module (colored ‘turquoise’)

Genes (86): OPRL1, CITED1, DCAF12L2, ANGPTL6, CHAF1B, PAK3, CYP2A6, MLLT1, TMEM74B, RNF128, RRAD, CCDC47, PNPLA5, FBXW9, NRSN2, ATP6AP1, YPEL1, CELF5, UBE2S, TMEM255A, ELAVL1, PRDM15, SLC26A11, MCOLN1, LMTK3, KCNH6, CBX8, ACOT8, GDI1, TIMM50, GDPD1, MAP7D2, GPRASP2, DGCR6, CANT1, KCNJ4, CDC6, GP6, EFTUD2, SPINT2, KLHL34, PCP4, NANP, CHMP1B, MAGEC3, HAPLN4, PGRMC1, OSBP2, ZNF649, ZNF563, SGSM1, VAPB, MAGED2, KDM8, PGS1, CCT8, GPR173, PANK2, RRP1B, VSIG10L, EIF4ENIF1, SEPTIN5, SHBG, PDXK, CALM3, ECSIT, CHD3, GNAS, MAPRE2, DGCR2, TOP1, WIPF2, KCNH4, ZNF468, WFDC2, ZC3H7B, PDK3, INO80C, ZCCHC2, YIPF2, RANGAP1, ATP6V0A1, PVR, HRH3, PRR19, FTSJ1
Column: elife-70779-fig8-data2.xlsx-Raw_enrichment_results-Unnamed_2055
Caption: of the adjusted p-value of each term. See also Figure 8—source data 1 and **Figure 8—source data 2**  Enrichment results of the genes in the consensus module (colored ‘turquoise’)

Genes (86): PABPC1L2B, RNF24, EIF4ENIF1, CAMSAP3, PSPN, SIM2, TIMP2, ZSWIM3, TOMM40, SLC39A6, MAPK1, SS18L1, SMARCA1, KRT23, ZC3H7B, ZNF845, SLC37A1, ZNF441, EIF1AX, CABLES2, CYP2A7, ATP6V0A1, PPP2R1A, NKRF, SNPH, CLTCL1, GRIA3, HAS1, GPRASP3, SULT2B1, CCDC47, TSPYL2, INO80C, GDI1, MPPE1, PORCN, FRMPD3, YPEL2, SLITRK4, TRIB3, KCNAB3, GNAS, PISD, CATSPERG, GH1, SELENOV, RDH13, ICAM5, HAP1, SMPX, TIMM29, JOSD1, ARVCF, NMT1, TIAM1, ZNF628, TM6SF2, DGCR2, PRDM15, UBL4A, ADAMTS10, CES3, GRK3, COASY, PNPLA3, DHPS, TPX2, STRN4, DESI1, NRIP1, RBFOX3, CBX4, TAB3, TMEM145, ACOT8, TNPO2, ENDOV, GATD3, EFNB3, CDH7, PTPRT, DCX, TRO, PDXK, MATK, GSG1L
Column: elife-70779-fig8-data2.xlsx-Raw_enrichment_results-Unnamed_2056
Caption: of the adjusted p-value of each term. See also Figure 8—source data 1 and **Figure 8—source data 2**  Enrichment results of the genes in the consensus module (colored ‘turquoise’)

Genes (83): CLTCL1, COASY, FKRP, EDN3, EID2B, SLC37A1, SPHK2, KLHL10, ADRA1D, LANCL3, PPM1F, BEX1, FBXW9, MOCOS, USP25, PRR14L, DNAL4, CANT1, TEF, AFF2, ACBD4, DHX40, XIAP, XKR7, MAGEH1, GID8, RTBDN, B9D2, HLCS, CBX8, ZNF610, ZNF528, YJEFN3, IQSEC2, GGN, SEPTIN5, HUNK, UBL4A, TSC22D3, FKBP1A, MEI1, CES4A, ZGLP1, PISD, CNKSR2, SMARCA4, EPS8L1, PABPC1L2A, PKNOX1, SCN4A, SLC25A41, TMX3, SBK1, SRSF6, CSNK2A1, SAMM50, ZNF317, CTSA, MBTPS2, ZFR2, CLPTM1, AFG3L2, MEGF8, AIRE, MLX, OCRL, GATD3, ZNF69, SLC39A6, ALOX12B, EBP, CLEC4G, SEPTIN6, CHD3, NPTX1, CCDC106, DKC1, KRT17, TANGO2, TRPC5, TBC1D16, ASPHD2, MYADM
Column: elife-70779-fig8-data2.xlsx-Raw_enrichment_results-Unnamed_2057
Caption: of the adjusted p-value of each term. See also Figure 8—source data 1 and **Figure 8—source data 2**  Enrichment results of the genes in the consensus module (colored ‘turquoise’)

Genes (84): ZNF74, UPF3B, SREBF2, CBX4, HPS4, SLC9A5, PHLDB3, PRR36, MOCOS, CLTC, CHRNA4, ATCAY, USP51, EEF1A2, SPRED3, SIRPA, YWHAH, CEP76, XK, ZNF468, DOK6, ZNF528, MPP1, ARVCF, U2AF1, HEXIM1, TCEAL1, CSDC2, SLC25A23, KCNAB3, ATP1A3, CFAP410, RSPH14, ALOXE3, MIS18A, GNB1L, ACSL4, FGD1, IDS, ZNF335, SULT1A2, DBP, WDR4, PARVB, ZNF878, L3MBTL1, PPP1R12C, LRRC37A3, TNPO2, TM9SF4, DEPDC5, MAST1, DCAF12L2, PRKCG, RETREG3, EPN1, SPC24, RPTOR, DYRK1A, SLC16A2, ZNF559-ZNF177, SRXN1, FHOD3, ACLY, XPNPEP2, PDE4A, LSM14B, IL13RA2, BBC3, SGSH, DYRK1B, NPTXR, CILP2, AIRE, PRNP, PPP1R37, RBFOX3, NCAM2, KLHL34, G6PD, MLX, TBC1D25, PTCHD1, HAP1
Column: elife-70779-fig8-data2.xlsx-Raw_enrichment_results-Unnamed_2058
Caption: of the adjusted p-value of each term. See also Figure 8—source data 1 and **Figure 8—source data 2**  Enrichment results of the genes in the consensus module (colored ‘turquoise’)

Genes (84): SLC23A2, ACOT9, RTBDN, LRRC36, SCARF2, KCNJ6, CELF4, RAB9B, GRIK5, TOX2, FARSA, ZSCAN5B, ZNF562, PCSK1N, UTP14A, STMN3, STK35, BRCC3, KLHL10, IKBKG, PDXK, SPIN3, BAIAP2, RTTN, KCNQ2, C1GALT1C1, RGS9, CBX8, CDKN2D, CA11, KLHL13, DESI1, MAMLD1, PKNOX1, C20orf203, YWHAH, PRKCG, PSMC4, CACNG8, NKPD1, ZNF385C, APP, RFPL2, ZNF575, TSPAN7, RYR1, MEIS3, URB1, HES7, ZDHHC15, CBX6, SS18L1, TANGO2, NMRK2, SHISAL1, TUBG1, TRO, TBC1D16, SCRT2, FHOD3, PTRH2, PAK3, GNAZ, RTL10, SYT5, HEXIM2, SLC26A11, SUMO3, CRB3, TGFBR3L, CFAP410, MN1, ZNF563, ALOX12B, ZNF28, RAB3D, SMARCA1, PTCHD1, SULT1A1, PBX4, RRP7A, RETREG3, SLC12A5, SEH1L
Column: elife-70779-fig8-data2.xlsx-Raw_enrichment_results-Unnamed_2059
Caption: of the adjusted p-value of each term. See also Figure 8—source data 1 and **Figure 8—source data 2**  Enrichment results of the genes in the consensus module (colored ‘turquoise’)

Genes (85): FAM110A, CAPN12, HRH3, CD99L2, SPIN2B, MAGEH1, DNAJC5, ARVCF, MAST1, GRIA3, ZSCAN5A, FUT1, SNAPC2, HES7, PIN1, ZNF468, SLX9, GDAP1L1, BCR, MBOAT7, CBX4, CACNG7, CBX7, MAGEE2, RFPL2, XRCC1, RTL6, CDS2, ZCCHC18, RNMT, CDH22, WDR44, KCNH4, EIF2S3, DHPS, CACNG5, PACSIN2, ACLY, CCDC188, KLHL22, CELF4, CA4, CARM1, GATD3, RAB39B, BLOC1S3, SLC25A14, ATP6AP2, RIT2, EEF2, DCX, ALOXE3, VAMP2, HSD11B2, OCRL, PPP6R1, PCP4, TUBG1, SYN3, TCP10L, PLPPR2, EIF3C, EEF1A2, FMNL1, CBLN2, TUBG2, DNMT3B, PVALEF, ZNF14, DKC1, CALR, ADAMTS5, SLC8A2, MEI1, SGSH, PITPNB, TRPM2, U2AF1, ENDOV, ACOT9, TMC2, TUBB4A, PIM2, ZNF546, ZNF574
Column: elife-70779-fig8-data2.xlsx-Raw_enrichment_results-Unnamed_2060
Caption: of the adjusted p-value of each term. See also Figure 8—source data 1 and **Figure 8—source data 2**  Enrichment results of the genes in the consensus module (colored ‘turquoise’)

Paper: PMC9005191 (part 140 of 167)
